Paper: PMC10831340
Source: Rummagene, which extracts columns of genes from supplementary tables. Genes are given as human symbols even where the study used another organism, and not in the table's order.

Column: mcr-23-0746_supplementary_table_1_suppst1.xlsx-CRISPR_knockout-Supplementary_table_1_CRISPR_sequences
Genes (12): RBL1, RB1, CCND2, RBL2, CDKN2A, TP53, TXN, CCR5, RRM2, LTO1, CCND1, FGF19

Column: mcr-23-0746_supplementary_table_3_suppst3.xlsx-RT-qPCR-Supplementary_table_3_qPCR_sequences
Genes (16): VEGFC, PPFIA1, ADAMTS1, LTO1, CCNE1, CTTN, CCND3, ANO1, FADD, RRM2, CCND1, CCND2, TXN, OR2B6, FGF19, ACTB

Column: mcr-23-0746_supplementary_table_3_suppst3.xlsx-Copy_number_qPCR-Supplementary_table_3_qPCR_sequences
Genes (5): SORL1, FADD, LTO1, CTTN, CCND1

Column: mcr-23-0746_supplementary_figure_2_suppsf2.pdf-0-GIF
Genes (7): OR2B6, CCND1, SORL1, FGF19, CTTN, LTO1, FADD
